Paper: PMC10939742
Source: Rummagene, which extracts columns of genes from supplementary tables. Genes are given as human symbols even where the study used another organism, and not in the table's order.

Column: NIHMS1965395-supplement-4.xlsx-Figure_1_A-Unnamed_0; NIHMS1965395-supplement-4.xlsx-Figure_2A-Unnamed_0
Genes (4): ACLY, BCL2A1, FAS, PNPLA3
